Paper: PMC10194374 (part 2 of 3)
Gene lists read by software from the paper's tables and supplementary files (Rummagene). Names were converted to human gene symbols, whatever the organism studied; row order is not kept.

Column: mmc1.xlsx-Control1-Unnamed_7
Genes (1744): AATF, ABCA7, ABR, ACBD3, ACBD5, ACD, ACOD1, ACOX1, ACTN1, ADAM10, ADAM28, ADAMTS4, ADAMTS8, ADAMTSL2, ADAR, ADARB1, ADIPOR1, ADIPOR2, ADM, ADNP, AEBP2, AEN, AGAP1, AGBL5, AGPS, AHI1, AKAP13, AKAP17A, AKAP7, AKAP8L, AKAP9, AKIRIN2, AKNA, ALB, ALPK1, AMOTL1, AMPD3, ANAPC15, ANKHD1, ANKIB1, ANKRD11, ANKRD12, ANKRD17, ANKRD28, ANKZF1, ANO5, ANO8, ANP32A, ANP32B, ANP32E, AP2M1, AP3D1, AP4S1, APBA3, APTX, ARAP2, ARFGEF1, ARGLU1, ARHGAP11A, ARHGAP12, ARHGAP21, ARHGAP24, ARHGDIB, ARHGEF12, ARHGEF18, ARHGEF28, ARID1A, ARID1B, ARID2, ARID3A, ARID4A, ARID4B, ARID5A, ARID5B, ARIH1, ARIH2, ARL4C, ARVCF, ASAP1, ASB3, ASCC2, ASH1L, ASPH, ASXL1, ASXL2, ATAD2B, ATAD3A, ATAD5, ATF7IP, ATG16L1, ATG3, ATOSA, ATP11B, ATP1A1, ATP5F1E, ATP5IF1, ATP5ME, ATP6V1G1, ATP6V1G3, ATRX, ATXN2, AVEN, AXIN1, AZI2, B4GALT7, BACH1, BAG3, BAK1, BASP1, BAZ1A, BAZ1B, BAZ2A, BAZ2B, BCAR1, BCL2L11, BCL6, BCL7A, BCLAF1, BCLAF3, BCOR, BCORL1, BEND3, BEND7, BHLHE40, BICC1, BICD2, BIN1, BIRC2, BMS1, BOD1L1, BOP1, BORCS6, BPNT1, BPTF, BRAF, BRD1, BRD10, BRD3, BRD7, BRD8, BRD9, BRF1, BRMS1L, BRPF1, BTF3, BTNL2, BUD13, BUD31, BYSL, BZW2, C1D, C1GALT1C1, CAB39, CACFD1, CACTIN, CACUL1, CALM1, CALM2, CAMSAP2, CAMTA1, CANT1, CAPRIN1, CARD11, CARMIL1, CARNMT1, CARS1, CASC3, CASK, CASP8, CASP8AP2, CBARP, CBLB, CBLL1, CBX1, CBX3, CBX4, CBX5, CC2D1B, CCAR1, CCDC112, CCDC12, CCDC120, CCDC124, CCDC137, CCDC15, CCDC174, CCDC186, CCDC25, CCDC34, CCDC43, CCDC51, CCDC57, CCDC59, CCDC6, CCDC66, CCDC71L, CCDC88C, CCDC9, CCDC93, CCDC97, CCL4, CCNB3, CCNL2, CCNT1, CCSAP, CD2AP, CD47, CD83, CDAN1, CDC37, CDC37L1, CDC42BPB, CDC42EP4, CDC5L, CDC73, CDCA7L, CDH17, CDK1, CDK11A, CDK12, CDK13, CDK17, CDK5RAP2, CDK6, CDKN1A, CDKN1B, CDV3, CDYL, CDYL2, CEBPA, CEBPD, CEBPZ, CENPC, CENPE, CENPF, CEP120, CEP128, CEP131, CEP152, CEP162, CEP164, CEP170, CEP295, CEP350, CEP55, CEP63, CEP83, CEP85L, CFAP210, CFAP263, CFAP61, CFDP1, CHAF1A, CHCHD10, CHCHD3, CHCHD4, CHCHD6, CHD2, CHD5, CHD6, CHD7, CHD9, CHGB, CHMP2B, CHMP4B, CHMP5, CHMP6, CHSY1, CHUK, CIRSR, CIT, CITED4, CKAP5, CLCF1, CLCN3, CLEC16A, CLINT1, CLIP1, CLIP2, CLK1, CLK3, CLK4, CLSPN, CLTB, CLUH, CMC1, CMPK2, CMSS1, CMTR1, CNOT1, CNOT12, CNOT4, CNPY3, CNST, CNTNAP2, CNTRL, COIL, CORO1C, COX17, COX5A, COX8A, CPEB2, CRAMP1, CREB3L2, CREB5, CREBBP, CREBRF, CRK, CRTC2, CRYBA1, CSF1, CSGALNACT1, CSNK1D, CSNK1G2, CSPP1, CSRNP1, CSRNP2, CTCF, CTDSPL2, CTIF, CTNNBL1, CTR9, CTTNBP2NL, CUL4B, CUX2, CWC22, CWC25, CWC27, CWF19L2, CYB5B, CYLD, CYREN, DARS1, DAZAP1, DBF4, DBF4B, DBNDD2, DCAF1, DCLRE1A, DCPS, DCTN1, DCUN1D3, DDB2, DDI2, DDIT3, DDRGK1, DDX1, DDX10, DDX11, DDX18, DDX21, DDX23, DDX24, DDX27, DDX51, DDX52, DDX54, DDX60, DEK, DENND1B, DENND4A, DENND6B, DENR, DGKH, DHX15, DHX29, DHX30, DHX36, DHX38, DIAPH2, DIP2C, DLG5, DLX6, DNAAF11, DNAJA1, DNAJA2, DNAJA3, DNAJB12, DNAJB6, DNAJC1, DNAJC11, DNAJC13, DNAJC17, DNAJC2, DNAJC21, DNAJC3, DNAJC7, DNAJC8, DNAJC9, DNM1L, DNMT1, DNMT3A, DNTTIP2, DOHH, DOT1L, DROSHA, DST, DUS3L, DUSP10, DUSP16, DUSP5, DUSP8, DYNC1I2, DYNC1LI1, DYNC1LI2, DYNC2I1, DYRK2, E2F3, E2F4, EAPP, EBNA1BP2, EEA1, EFCAB5, EFHD2, EFTUD2, EGLN1, EGR1, EHBP1, EHBP1L1, EHMT1, EIF1AY, EIF2AK2, EIF2B4, EIF2S2, EIF3A, EIF3B, EIF3J, EIF4B, EIF4E, EIF4E2, EIF4EBP1, EIF4G3, EIF5B, ELK3, ELL, ELL2, ELMO1, ELOA, EMC2, EMILIN1, EMSY, ENAH, ENTPD3, EP300, EPB41, EPB41L2, EPC1, EPC2, EPS15, EPS15L1, EPSTI1, ERC1, ERCC6, ESCO1, ESF1, ETF1, ETS2, ETV3, ETV3L, EVA1C, EVL, EWSR1, EXOC3L1, EXOSC3, EZH2, EZR, FAAP100, FABP7, FAF2, FAM107B, FAM110A, FAM133B, FAM13A, FAM177A1, FAM193A, FAM193B, FAM204A, FAM229A, FAM53A, FAM76A, FAM78B, FANCM, FASN, FBF1, FBRSL1, FBXO38, FBXO42, FBXO5, FBXW7, FEZ2, FGD3, FGD4, FGF14, FGFR1OP2, FILIP1, FILIP1L, FIP1L1, FKBP15, FMR1, FNBP4, FNDC3A, FNIP1, FOS, FOXN3, FOXO3, FOXP1, FRA10AC1, FRAS1, FRG1, FRMD4A, FRMD4B, FRS2, FTSJ3, FUS, FYB1, FYCO1, FYN, FYTTD1, FZR1, GAB2, GADD45B, GATAD2A, GATAD2B, GBP7, GCC1, GCOM1, GFPT1, GGNBP2, GID8, GIGYF2, GINS2, GIPC1, GJA9, GK, GLB1, GLIS1, GLS, GLYATL3, GMEB2, GMFB, GNA13, GNAI2, GNAS, GNL2, GNL3, GNMT, GOLGA4, GOLGA5, GOLM1, GOLM2, GOLPH3L, GOT2, GPALPP1, GPATCH1, GPATCH11, GPATCH2, GPATCH2L, GPATCH3, GPATCH4, GPT2, GRB2, GRIPAP1, GRK2, GRPEL1, GRPEL2, GSK3B, GTF2F2, GTF2H1, GTF3C1, GTF3C3, GTPBP4, GUCD1, GZF1, H1-10, H3C1, H3C8, HACD1, HAND2, HAPSTR1, HAX1, HBEGF, HBP1, HCN1, HDAC2, HDAC4, HDAC9, HDDC3, HDGF, HDGFL2, HECA, HECTD1, HELLS, HELZ, HELZ2, HERC2, HES1, HEXIM1, HIF1A, HIF1AN, HIPK2, HIPK3, HIVEP1, HIVEP2, HIVEP3, HK2, HMGB1, HMGN1, HMGXB3, HMGXB4, HMMR, HNRNPA2B1, HNRNPA3, HNRNPAB, HNRNPDL, HNRNPM, HNRNPR, HNRNPU, HNRNPUL2, HOOK1, HRAS, HSD17B12, HSP90B1, HSPA14, HSPA2, HSPA4L, HSPA9, HSPB9, HSPBP1, HSPH1, HTR2A, HTT, HYAL1, HYPK, IBA57, ID1, IER5, IER5L, IFI27L2, IFIH1, IFIT5, IFITM3, IFT54, IFT74, IGBP1, IGF2, IGHMBP2, IGSF9, IK, IL10RA, ILF3, IMP3, IMP4, IMPA2, INCENP, ING1, ING3, INHBA, INHBB, INO80, INO80B, INO80D, INTS13, INVS, IRAK2, IRF1, ISL2, ISM2, ITGB1, ITGB3, ITIH6, ITPRID2, ITSN1, ITSN2, IVNS1ABP, IWS1, JADE2, JAG1, JAK1, JARID2, JDP2, JMJD1C, JUN, JUND, KANSL1, KAT6A, KATNA1, KAZN, KDM2B, KDM4B, KDM4C, KDM5A, KDM6A, KDM7A, KEAP1, KHDRBS1, KIAA0930, KIAA1217, KIDINS220, KIF13A, KIF16B, KIF20B, KIF21A, KIF3A, KIF4A, KIF5B, KIF5C, KIF7, KIFBP, KIFC1, KIN, KLB, KLF10, KLF15, KLF2, KLF4, KLF5, KLF6, KLF7, KLHDC4, KLHL24, KLHL25, KLHL6, KMT2C, KMT2D, KMT2E, KMT5A, KPNA1, KPNA4, KRIT1, KRR1, KTN1, LACC1, LACTB, LARP1, LARP1B, LARP4, LARP4B, LARP7, LATS1, LATS2, LBH, LBR, LCA5, LCORL, LCP2, LDLRAD4, LEKR1, LEMD2, LEO1, LETM1, LGMN, LHFPL2, LIF, LIG3, LIMD1, LIN54, LLPH, LMNB1, LPIN2, LRCH2, LRP12, LRP5, LRPAP1, LRRC31, LRRC59, LRRCC1, LRRFIP1, LRRFIP2, LRSAM1, LRTOMT, LSM10, LSM12, LSP1, LUC7L2, LUC7L3, LUZP1, LYAR, LYRM4, LYSMD2, LZTS3, MACO1, MACROD2, MAD1L1, MAF, MAF1, MAFB, MAML1, MAML3, MAMLD1, MAN1A1, MAN1A2, MANBA, MAP10, MAP1LC3B, MAP3K5, MAP3K7, MAP4, MAP4K3, MAP4K4, MAP7D1, MAP7D3, MAPK6, MAPRE2, MAPT, MARCHF8, MARF1, MARK1, MARK2, MARVELD1, MARVELD2, MBNL1, MBNL2, MCAT, MCM2, MCTP2, MCUR1, MDC1, MDN1, MEA1, MECP2, MED13L, MED15, MED19, MED26, MED9, MEF2A, MEF2D, METAP2, METRNL, MFAP1, MGA, MGAT1, MIA3, MICAL3, MICALL1, MID1IP1, MIDN, MIER3, MISO1, MITD1, MKI67, MLLT10, MNAT1, MNS1, MNT, MNX1, MOB2, MOB3C, MON1A, MORC3, MPHOSPH10, MPHOSPH6, MPHOSPH8, MPLKIP, MRI1, MRM3, MRPL14, MRPL19, MRPL55, MRPS31, MRPS5, MRPS9, MSANTD2, MSANTD4, MTA1, MTCL2, MTDH, MTERF4, MTMR4, MTRF1L, MUL1, MX1, MXI1, MXRA7, MYBBP1A, MYC, MYCBP2, MYCL, MYEF2, MYH10, MYH9, MYL12A, MYL6, MYLK3, MYO18A, MYO1C, MYO5A, MYO6, MYO9A, N4BP2L2, NAA15, NAA16, NAB1, NABP2, NACA, NACC2, NAF1, NANS, NAP1L1, NAP1L4, NARS1, NASP, NAT10, NAV2, NAXD, NBN, NCBP3, NCKAP1, NCKAP5L, NCOA1, NCOA2, NCOA4, NCOA5, NCOA6, NCOA7, NCOR1, NCOR2, NDE1, NDEL1, NDUFA2, NDUFAF2, NDUFAF4, NDUFS5, NDUFS6, NEDD8, NEK1, NEK2, NEK6, NEMF, NEUROD1, NFE2L2, NFIL3, NFKB1, NFKBIA, NFKBIB, NFKBIZ, NFXL1, NFYB, NFYC, NIBAN1, NIN, NINJ1, NKAP, NLN, NMI, NMRK1, NMT1, NMT2, NOC2L, NOC3L, NOL10, NOL12, NOL6, NOLC1, NOM1, NONO, NOP14, NOP2, NOP53, NOP56, NOP58, NPHP1, NR1D1, NR1D2, NR4A2, NR4A3, NRBP1, NRDC, NRK, NRP2, NSA2, NSD2, NSD3, NSRP1, NSUN2, NUAK1, NUB1, NUCB2, NUCKS1, NUCLEOLIN, NUDC, NUDT4, NUF2, NUFIP1, NUFIP2, NUMA1, NUP153, NUP50, NUSAP1, NUTF2, NVL, OASL, OCSTAMP, OGA, OGDH, OGFOD2, OGFR, OGFRL1, OLIG3, OPTN, OSBPL11, OTUB1, OTUD1, OTUD3, OTUD5, OTUD6B, OTULIN, OXR1, PA2G4, PABPN1, PACS1, PACSIN2, PAF1, PAIP2, PAK2, PALLD, PAPOLA, PARD3, PARD3B, PARP1, PARP12, PARS2, PASD1, PAXBP1, PAXIP1, PBRM1, PBX1, PCF11, PCGF6, PCNT, PCSK7, PDAP1, PDCD11, PDCD2, PDCD7, PDCL3, PDE1A, PDE4B, PDE4DIP, PDE8A, PDGFB, PDIA4, PDK4, PDS5A, PDS5B, PDZD2, PDZD8, PER2, PES1, PEX12, PFDN1, PGPEP1, PHACTR2, PHACTR3, PHACTR4, PHAX, PHF12, PHF13, PHF14, PHF2, PHF20, PHF20L1, PHF21A, PHF3, PHIP, PHLDA1, PHLDA2, PHLDB1, PHLPP1, PHRF1, PI3, PIK3AP1, PIK3C3, PIK3R3, PIM3, PIN1, PINX1, PITPNA, PKN2, PLAT, PLCL2, PLEKHA5, PLEKHG3, PLEKHO1, PLEKHO2, PLK3, PLN, PLXNA1, PLXNC1, PMEPA1, PML, PNISR, PNKD, PNN, PNO1, POC5, POLD3, POLR1F, POLR3D, POLR3E, POLRMT, POU2F1, POU3F3, PPARGC1B, PPFIBP1, PPIG, PPIH, PPIL4, PPM1A, PPM1B, PPP1R12A, PPP1R13B, PPP1R15B, PPP1R2, PPP1R7, PPP1R9B, PPP2CA, PPP2R2A, PPP2R2D, PPP2R5C, PPP3CA, PPP3R1, PPP4R3A, PPRC1, PRC1, PRDM15, PRDM2, PRDM8, PREX1, PRKACB, PRKG2, PRKRIP1, PRP4K, PRPF3, PRPF38B, PRPF39, PRPF40A, PRPF6, PRPS1, PRR11, PRR14L, PRR7, PRRC2C, PSIP1, PSMA4, PSMC1, PSMC3, PSMC6, PSMD1, PSMD4, PSME3IP1, PSME4, PSPC1, PSTPIP1, PTGER4, PTMA, PTMS, PTPN12, PTPN2, PTTG1, PUF60, PUM3, PURA, PUS1, PWP1, PWWP2A, PWWP2B, PXK, PYGL, PYM1, QSER1, QTMAN, R3HDM1, R3HDM2, R3HDM4, RAB11B, RAB1B, RAB20, RAB30, RAB5B, RAB6A, RABEP1, RABL6, RAD21, RAD23B, RAD50, RAD54L2, RALBP1, RANBP10, RANBP9, RANGAP1, RAP1B, RAPGEF1, RAPH1, RARA, RASAL3, RASGEF1A, RASGEF1B, RASGRP1, RASSF1, RASSF3, RASSF6, RASSF8, RB1, RBBP6, RBBP8, RBIS, RBM15B, RBM17, RBM19, RBM25, RBM26, RBM27, RBM33, RBM34, RBM39, RBM48, RBM5, RBM6, RBM8A, RBMS1, RBMS3, RBMX2, RBPJ, RCSD1, RDX, REL, RERE, REST, REV1, REXO1, REXO4, RFC1, RFXAP, RGS1, RGS2, RGS9, RHOB, RIC8B, RILPL1, RIMS2, RIN2, RIOK1, RLF, RLIM, RND3, RNF11, RNF111, RNF113A, RNF121, RNF146, RNF19A, RNF19B, RNF20, RNF213, RNF214, RNF216, RNF220, RNF24, RNF41, RNF6, RNF8, RNPEP, ROCK1, ROCK2, RP9, RPF1, RPL21, RPL22, RPL23A, RPL26L1, RPL5, RPS19, RPS24, RPS26, RPS6KA3, RPS6KA6, RPS8, RPUSD4, RRAGD, RRBP1, RRP15, RRP8, RRP9, RRS1, RSBN1L, RSF1, RSL24D1, RSRC1, RSRC2, RTEL1, RTF1, RTN4, RTN4RL2, RUBCNL, RWDD1, RYBP, S1PR2, SACK1F, SACM1L, SAE1, SAFB, SAFB2, SAMD4A, SAMD9L, SAMSN1, SAP30, SAP30BP, SARNP, SART3, SAV1, SCAF11, SCAF4, SCAP, SCAPER, SCO2, SCRIB, SCRN3, SDC1, SDCCAG8, SDF2, SDF4, SEC62, SEC63, SELENOS, SEM1, SEMA6D, SEPTIN10, SEPTIN11, SEPTIN7, SEPTIN8, SEPTIN9, SERBP1, SERTAD2, SESTD1, SETD1B, SETD2, SETDB2, SFPQ, SFSWAP, SFXN1, SGMS1, SGMS2, SH2B2, SH3BP2, SH3BP5, SH3RF3, SHF, SHOC2, SHPRH, SHROOM4, SHTN1, SIK1, SIK3, SIN3A, SINHCAF, SIPA1L1, SIRT2, SIX3, SIX4, SKAP2, SKI, SKIL, SLA, SLAIN2, SLAMF8, SLC25A25, SLC25A44, SLC45A4, SLC4A1AP, SLC4A2, SLC61A1, SLC6A9, SLC7A6, SLK, SLMAP, SLTM, SLU7, SMAD1, SMAD3, SMAD5, SMAD6, SMAP1, SMAP2, SMARCA2, SMARCA4, SMARCA5, SMARCB1, SMARCC1, SMARCC2, SMC1A, SMC2, SMC3, SMC4, SMC5, SMC6, SMG5, SMG6, SMG7, SMTN, SNAP29, SNAP47, SNIP1, SNRNP27, SNRNP48, SNRPD2, SNRPE, SNTB1, SNW1, SNX2, SNX9, SOCS1, SOCS3, SP1, SP2, SPAG9, SPC24, SPC25, SPCS1, SPDL1, SPECC1, SPEN, SPIRE1, SPOUT1, SPRED2, SPRY1, SPRYD3, SPSB1, SPTY2D1, SREK1, SREK1IP1, SRF, SRFBP1, SRGAP1, SRP19, SRP72, SRPK1, SRRM1, SRSF11, SRSF4, SSH1, SSH2, SSR1, ST13, ST3GAL1, STAG2, STAMBP, STAR, STC2, STIM1, STIP1, STK24, STK26, STK3, STK40, STRN, STRN3, STX2, SUB1, SUCLA2, SUDS3, SUMO1, SUPT6H, SUPV3L1, SURF6, SUV39H1, SUZ12, SVBP, SYDE2, SYF2, SYNCRIP, SZRD1, TACC3, TADA2B, TAF4, TAF6, TAMALIN, TAOK3, TAPT1, TARS3, TASL, TASOR, TAX1BP1, TBC1D22A, TBC1D23, TBC1D31, TBCA, TCERG1, TCF12, TCF25, TCF3, TCF7L2, TCOF1, TDRD3, TENM3, TENT4A, TENT4B, TENT5B, TERF2, TESK1, TET2, TET3, TEX10, TEX14, TFDP1, TFEC, TGFBRAP1, TGOLN2, TGS1, THAP4, THAP9, THOC2, THOC5, THSD7A, THUMPD1, THUMPD3, THYN1, TIFA, TIMM10B, TIMM44, TJAP1, TLK2, TM9SF3, TMA16, TMBIM4, TMCC3, TMCO1, TMEM131, TMEM132E, TMEM181, TMEM259, TMEM79, TMF1, TMPO, TMPRSS13, TMSB4Y, TMTC2, TNFAIP3, TNFRSF21, TNFRSF8, TNIK, TNIP1, TNIP2, TNPO3, TNRC18, TNRC6A, TNRC6B, TNRC6C, TNS1, TOB2, TOGARAM1, TOLLIP, TOMM70, TOP1, TOP2B, TOP3B, TP53BP2, TPM1, TPM2, TPM3, TPM4, TPR, TPRN, TRA2B, TRAF5, TRAFD1, TRANK1, TRAPPC12, TRAPPC8, TRIB1, TRIM24, TRIM25, TRIM41, TRIO, TRIP11, TRIP12, TRIR, TRMT10A, TRMT6, TRMT61A, TRPC6, TRPM7, TSC22D1, TSC22D2, TSC22D3, TSPAN13, TSR1, TTBK1, TTC1, TTC3, TTC31, TTC39B, TUT4, TUT7, TWNK, TXLNG, TYK2, U2AF2, U2SURP, UBA5, UBE2E1, UBE2G1, UBE2H, UBE2K, UBE2L3, UBE2Q1, UBE2W, UBE3C, UBFD1, UBN2, UBQLN1, UBTD2, UBTF, UBXN2A, UBXN2B, UBXN4, UCK2, UFL1, UMODL1, UPF2, UPF3B, UPRT, UQCR10, URB1, URI1, USF1, USP16, USP18, USP20, USP36, USP37, USP42, USP47, USP48, USP7, USP8, UTP18, UTP23, UTP25, UTP3, UTP6, UVSSA, VAC14, VASP, VIRMA, VPS18, VPS72, VTI1A, VWDE, WAC, WAPL, WASF2, WASL, WBP11, WBP4, WDFY3, WDR3, WDR4, WDR44, WDR55, WEE1, WFIKKN1, WHAMM, WIPF2, WTAP, WWTR1, XPO1, XRCC5, XYLT2, YBX1, YEATS2, YPEL5, YTHDC1, YTHDF2, YTHDF3, YWHAB, YWHAG, YWHAH, YWHAQ, YWHAZ, YY2, ZBTB10, ZBTB2, ZBTB20, ZBTB21, ZBTB37, ZBTB42, ZBTB46, ZBTB47, ZBTB7A, ZC3H11A, ZC3H12A, ZC3H13, ZC3H15, ZC3H18, ZC3H4, ZC3H6, ZC3H7B, ZCCHC10, ZCCHC17, ZCCHC2, ZCCHC9, ZCRB1, ZEB1, ZEB2, ZFAND2A, ZFAT, ZFC3H1, ZFP91, ZFR, ZFX, ZFYVE1, ZFYVE9, ZGPAT, ZMYM4, ZMYND11, ZNF148, ZNF276, ZNF280D, ZNF302, ZNF318, ZNF326, ZNF451, ZNF503, ZNF516, ZNF541, ZNF555, ZNF592, ZNF598, ZNF609, ZNF622, ZNF624, ZNF638, ZNF652, ZNF704, ZNF800, ZNF830, ZNFX1, ZNHIT3, ZRANB3, ZRSR2, ZSWIM6, ZSWIM8, ZUP1

Column: mmc1.xlsx-Control2-Unnamed_7
Genes (1886): AATF, ABCA7, ABCD2, ACAD9, ACAP2, ACBD3, ACBD5, ACCS, ACD, ACOD1, ACTN1, ADAM10, ADAMTS8, ADAMTSL2, ADAR, ADIPOR2, ADM, ADNP, AEBP2, AEN, AFF4, AFG1L, AGBL5, AGGF1, AGPS, AHI1, AKAP13, AKAP17A, AKAP8L, AKAP9, AKIRIN2, AKNA, ALB, ALG9, ALMS1, ALPK1, AMMECR1L, AMPD3, ANAPC15, ANKHD1, ANKIB1, ANKRD11, ANKRD12, ANKRD17, ANKRD28, ANKZF1, ANO5, ANO8, ANP32A, ANP32B, ANP32E, AP2M1, AP3D1, APBA3, APTX, ARAP2, ARF3, ARFGAP2, ARFGEF1, ARHGAP11A, ARHGAP12, ARHGAP21, ARHGAP24, ARHGAP27, ARHGAP5, ARHGDIB, ARHGEF18, ARHGEF28, ARID1A, ARID1B, ARID2, ARID3A, ARID4A, ARID4B, ARID5A, ARID5B, ARIH2, ARL13B, ARL4C, ARPP19, ARVCF, ASCC2, ASH1L, ASH2L, ASXL1, ASXL2, ATAD2B, ATAD3A, ATAD5, ATF7IP, ATG16L1, ATG3, ATG4C, ATP11B, ATP1A1, ATP5IF1, ATP6V1E1, ATP6V1G1, ATP6V1G3, ATRX, ATXN7L1, AURKAIP1, AVEN, AXIN1, AZI2, B4GALT7, BACE1, BACH1, BAG3, BAG5, BAK1, BASP1, BAZ1A, BAZ1B, BAZ2A, BAZ2B, BBS9, BCAR1, BCL10, BCL2L11, BCL6, BCL7A, BCLAF1, BCLAF3, BCOR, BCORL1, BEND3, BEND7, BICC1, BICD2, BIN1, BIRC2, BIRC6, BMS1, BNIP1, BOD1L1, BOP1, BORCS6, BPTF, BRAF, BRAP, BRD1, BRD10, BRD3, BRD7, BRD8, BRD9, BRF1, BRMS1L, BRPF1, BTNL2, BUB1B, BUD13, BUD31, BZW2, C1D, C1GALT1C1, C9orf85, CACFD1, CACTIN, CALM1, CALM2, CAMSAP2, CAMTA1, CAPRIN1, CARD11, CARNMT1, CARS1, CASC3, CASK, CASP10, CASP8AP2, CBARP, CBLB, CBLL1, CBX1, CBX3, CBX4, CBX5, CC2D1B, CCAR1, CCDC12, CCDC124, CCDC137, CCDC15, CCDC171, CCDC174, CCDC186, CCDC25, CCDC34, CCDC43, CCDC51, CCDC57, CCDC59, CCDC6, CCDC66, CCDC71L, CCDC88A, CCDC88C, CCDC93, CCL4, CCNB3, CCNL1, CCNT1, CCSAP, CCT8, CD2AP, CD47, CD83, CDAN1, CDC37, CDC37L1, CDC40, CDC42BPB, CDC42EP4, CDC5L, CDC73, CDCA7L, CDH17, CDK1, CDK11A, CDK12, CDK13, CDK17, CDK5RAP2, CDKL2, CDKN1A, CDKN1B, CDV3, CDYL, CDYL2, CEBPA, CEBPD, CEBPZ, CELSR1, CENPC, CENPE, CENPF, CEP120, CEP128, CEP131, CEP135, CEP152, CEP164, CEP170, CEP192, CEP250, CEP295, CEP350, CEP55, CEP63, CEP83, CEP85L, CEP97, CETN1, CETN3, CFAP210, CFAP73, CFDP1, CFLAR, CHAF1A, CHCHD10, CHCHD3, CHCHD4, CHCHD6, CHD2, CHD4, CHD5, CHD6, CHD7, CHD9, CHGB, CHIC2, CHMP1B, CHMP2B, CHMP4B, CHMP5, CHMP6, CHSY1, CHUK, CIART, CIRSR, CIT, CITED4, CKAP5, CLCF1, CLCN3, CLEC16A, CLINT1, CLIP1, CLIP2, CLK1, CLK2, CLK3, CLK4, CLSPN, CLTB, CMBL, CMC1, CMPK2, CMTR1, CNOT1, CNOT12, CNOT4, CNPY3, CNST, COIL, COL25A1, COMMD4, COPS5, CORO1C, COX17, COX5A, COX8A, CPEB2, CPNE8, CRAMP1, CREB3L2, CREB5, CREBBP, CREBRF, CREM, CRK, CRNKL1, CRTC2, CRYBA1, CSF1, CSGALNACT1, CSNK1D, CSNK1G2, CSNK2A2, CSRNP1, CSRNP2, CTCF, CTDSPL2, CTIF, CTNNB1, CTNNBL1, CTR9, CTTNBP2NL, CUL4B, CUX1, CUX2, CWC15, CWC22, CWC25, CWC27, CWF19L2, CYB5B, CYLD, CYP3A4, CYREN, DAPK1, DARS1, DBF4, DBF4B, DCAF1, DCLRE1A, DCP1A, DCTN1, DCTN6, DCUN1D3, DCUN1D5, DDB2, DDI2, DDIT3, DDRGK1, DDX1, DDX10, DDX18, DDX21, DDX23, DDX24, DDX27, DDX41, DDX49, DDX52, DDX59, DDX60, DEK, DENND1B, DENND4A, DENR, DGKH, DHX15, DHX29, DHX30, DHX36, DHX38, DIAPH2, DICER1, DIP2C, DKC1, DLG5, DLGAP5, DLX6, DNAAF11, DNAJA1, DNAJA2, DNAJA3, DNAJA4, DNAJB4, DNAJB6, DNAJC1, DNAJC11, DNAJC13, DNAJC17, DNAJC18, DNAJC2, DNAJC21, DNAJC25, DNAJC3, DNAJC7, DNAJC8, DNAJC9, DNM1L, DNMT1, DNMT3A, DNTTIP2, DOT1L, DROSHA, DST, DSTYK, DTD1, DTX3L, DUS3L, DUSP10, DUSP16, DUSP8, DYNC1I2, DYNC1LI1, DYNC2I1, DYRK2, E2F3, E2F4, EAPP, EBAG9, EBNA1BP2, ECT2, EDC3, EDF1, EEA1, EEF1D, EFCAB5, EFHD1, EGLN1, EGR1, EHBP1, EHMT1, EIF1AY, EIF2AK4, EIF2B4, EIF2S2, EIF3A, EIF3B, EIF3J, EIF4B, EIF4E, EIF4E2, EIF4EBP1, EIF4ENIF1, EIF4G3, EIF5B, EIPR1, ELK3, ELL, ELL2, ELMO1, ELOA, ELOC, EMC2, EMILIN1, EML4, EMSY, ENAH, ENOPH1, ENTPD3, EP300, EP400, EPB41L2, EPC1, EPC2, EPN2, EPRS1, EPS15L1, EPS8L2, EPSTI1, ERC1, ERCC5, ERCC6, ERH, ERLEC1, ESF1, ETF1, ETS2, ETV3, EVA1C, EVL, EWSR1, EXOC3, EXOC3L1, EXOSC3, EXT1, EZH2, EZR, FABP7, FAF2, FAM107B, FAM110A, FAM133B, FAM13A, FAM13B, FAM177A1, FAM193A, FAM193B, FAM229A, FAM53A, FAM76A, FAM78B, FANCM, FASN, FBRSL1, FBXO42, FBXO5, FBXW7, FCHO2, FEZ2, FGD3, FGF14, FGFR1OP2, FILIP1, FIP1L1, FKBP15, FMR1, FNBP1, FNBP4, FNIP1, FNIP2, FOS, FOSL2, FOXN2, FOXO3, FRA10AC1, FRAS1, FRG1, FRMD4A, FRMD4B, FRS2, FSBP, FTSJ3, FUS, FYB1, FYCO1, FYN, FYTTD1, GAB2, GADD45B, GATAD2A, GATAD2B, GBP7, GCC1, GCC2, GCLC, GCOM1, GEM, GGNBP2, GIGYF2, GINS2, GJA9, GK, GLB1, GLIS1, GLS, GLYATL3, GMEB2, GMFB, GNAI2, GNAQ, GNAS, GNB4, GNL2, GNL3, GNMT, GOLGA1, GOLGA4, GOLGA5, GOLM1, GOLM2, GOLPH3L, GON4L, GOT2, GPALPP1, GPATCH1, GPATCH11, GPATCH2, GPATCH2L, GPATCH3, GPATCH4, GPT2, GRIPAP1, GRK2, GRPEL1, GRPEL2, GSK3B, GSPT1, GTF2A1, GTF2E1, GTF2F2, GTF2H1, GTF3C1, GTPBP10, GTPBP4, GZF1, H1-10, H3C1, H3C8, HAND2, HAPSTR1, HBEGF, HBP1, HCN1, HDAC2, HDAC4, HDAC9, HDGF, HDGFL2, HDX, HECA, HECTD1, HELB, HELLS, HELZ, HELZ2, HERC2, HES1, HEXIM1, HIF1A, HIF1AN, HIPK2, HIPK3, HIVEP1, HIVEP3, HK2, HMG20A, HMGA1, HMGB1, HMGB2, HMGN1, HMGXB3, HMGXB4, HMMR, HNRNPA1, HNRNPA2B1, HNRNPA3, HNRNPAB, HNRNPM, HNRNPR, HNRNPU, HNRNPUL2, HOOK1, HRAS, HSD17B12, HSF2, HSP90AA1, HSPA14, HSPA2, HSPA4, HSPA4L, HSPA9, HSPB9, HSPD1, HSPH1, HTR2A, HTT, HYOU1, HYPK, IBA57, IER5, IER5L, IFI27L2, IFI35, IFI6, IFIH1, IFIT5, IFITM3, IFT54, IFT57, IFT74, IGBP1, IGDCC4, IGF2, IGF2BP3, IGHMBP2, IGSF9, IK, IL10RA, ILF3, IMP3, IMP4, IMPA2, INCENP, ING1, ING2, ING3, INHBA, INHBB, INO80, INO80B, INO80D, INTS13, INTS6, INVS, IPCEF1, IQCB1, IQCH, IRAK2, IRF1, ISM2, ISY1, ITIH6, ITPK1, ITPRID2, ITSN1, ITSN2, IWS1, JADE1, JADE2, JADE3, JAG1, JAK1, JDP2, JMJD1C, JUN, JUND, KANSL1, KAT6A, KATNA1, KAZN, KCMF1, KDM1A, KDM3B, KDM4B, KDM5A, KDM6A, KDM7A, KEAP1, KHDRBS1, KIAA0930, KIAA1143, KIAA1217, KIDINS220, KIF15, KIF16B, KIF18A, KIF20B, KIF21A, KIF3A, KIF5B, KIF5C, KIFBP, KIFC1, KIN, KLB, KLF10, KLF11, KLF15, KLF2, KLF4, KLF5, KLF6, KLHDC4, KLHL24, KLHL40, KLHL6, KMT2A, KMT2C, KMT2D, KMT2E, KMT5A, KMT5B, KNOP1, KPNA1, KPNA2, KPNA4, KRR1, KTN1, LACC1, LACTB, LARP1, LARP1B, LARP4, LARP7, LATS1, LATS2, LBH, LBR, LCA5, LCOR, LCORL, LCP2, LDLRAD4, LEKR1, LEMD2, LEMD3, LEO1, LETM1, LGMN, LHFPL2, LIF, LIG3, LIN54, LLPH, LMNB1, LONRF1, LPIN2, LRP5, LRPAP1, LRRC27, LRRC31, LRRC59, LRRCC1, LRRFIP1, LRRFIP2, LRSAM1, LRTOMT, LSG1, LSM10, LSM12, LSM3, LSP1, LUC7L2, LUC7L3, LUZP1, LYAR, LYRM4, LYSMD2, LZTS3, MACF1, MACO1, MACROD2, MAD1L1, MAF1, MAFB, MAML1, MAML3, MAMLD1, MAN1A1, MAN1A2, MANF, MAP10, MAP2K3, MAP3K7, MAP4, MAP4K3, MAP4K4, MAP7D1, MAP7D3, MAPK6, MAPT, MARCHF8, MARF1, MARK1, MARK2, MARVELD1, MARVELD2, MAVS, MBLAC1, MBNL1, MBNL2, MCAT, MCM2, MCTP2, MCTS1, MCUR1, MDM2, MDN1, MECP2, MED13L, MED15, MED19, MED26, MED7, MED9, MEF2A, MEF2D, MERTK, METAP2, METRNL, METTL14, MFAP1, MGA, MIA2, MIA3, MICAL3, MICALL1, MID1IP1, MIS18BP1, MISO1, MITD1, MITF, MKI67, MKRN2, MLLT10, MNS1, MNT, MNX1, MOB3C, MON1A, MORC2, MORC3, MOSPD1, MPHOSPH10, MPHOSPH6, MPHOSPH8, MPRIP, MRI1, MRM3, MRPL14, MRPL19, MRPL32, MRPL40, MRPL48, MRPL55, MRPS18A, MRPS31, MRPS5, MRPS9, MSANTD2, MSANTD3, MSANTD4, MSL1, MTA1, MTCL2, MTDH, MTERF4, MTF1, MTMR3, MTMR4, MTRF1L, MUL1, MX1, MXI1, MXRA7, MYBBP1A, MYCBP2, MYCL, MYEF2, MYH10, MYH9, MYL12A, MYL6, MYLK3, MYO18A, MYO5A, MYO6, MYO9A, MYO9B, MYOC, MYSM1, N4BP2L2, NAA15, NAA16, NAA30, NAA60, NAB1, NACA, NACC2, NAF1, NANS, NAP1L1, NAP1L4, NARS1, NASP, NAT10, NAV2, NAV3, NAXD, NBN, NCKAP1, NCOA1, NCOA4, NCOA5, NCOA6, NCOA7, NCOR1, NCOR2, NDC80, NDE1, NDEL1, NDUFAF2, NDUFAF4, NDUFS6, NDUFV3, NEDD8, NEK1, NEK2, NEK6, NEMF, NEUROD1, NFE2L2, NFIL3, NFKB1, NFKBIA, NFKBIB, NFKBIZ, NFXL1, NFYC, NIBAN1, NIN, NINJ1, NKAP, NKRF, NKTR, NLN, NMD3, NMI, NMRK1, NMT1, NMT2, NOC2L, NOC3L, NOL10, NOL12, NOL6, NOLC1, NOM1, NONO, NOP14, NOP16, NOP2, NOP53, NOP56, NOP58, NPAT, NPHP1, NPM1, NR1D1, NR1D2, NR4A2, NR4A3, NRDC, NRK, NRP2, NSA2, NSD1, NSD2, NSD3, NSRP1, NSUN2, NUAK1, NUB1, NUCB2, NUCKS1, NUCLEOLIN, NUDC, NUDT4, NUF2, NUFIP1, NUFIP2, NUMA1, NUP153, NUP50, NUSAP1, NUTF2, NVL, OASL, OCSTAMP, OGA, OGDH, OGFOD2, OGFR, OGFRL1, OPA1, OPN1LW, OPTN, OSBPL11, OSCP1, OTUB1, OTUD1, OTUD3, OTUD5, OTUD6B, OTUD7B, OTULIN, OXR1, PA2G4, PABPN1, PACSIN2, PAF1, PAIP2, PAK2, PAK3, PALLD, PAPOLA, PARD3, PARD3B, PARP1, PARP12, PARP14, PARS2, PAWR, PAXBP1, PAXIP1, PBRM1, PBX1, PCBP2, PCF11, PCGF6, PCM1, PCNT, PCSK7, PDAP1, PDCD11, PDCD2, PDCD7, PDCL3, PDE1A, PDE4B, PDE4DIP, PDE8A, PDGFB, PDHX, PDIA4, PDP1, PDS5A, PDS5B, PDZD2, PES1, PEX12, PFDN1, PFKFB3, PGPEP1, PHACTR2, PHACTR3, PHACTR4, PHAX, PHF12, PHF14, PHF19, PHF2, PHF20, PHF20L1, PHF21A, PHF3, PHIP, PHLDA1, PHLDA2, PHLDB1, PHLPP1, PHRF1, PHTF1, PI3, PIAS4, PIK3AP1, PIK3C3, PIK3R3, PIM3, PIN1, PIN4, PINX1, PITPNA, PKD2, PKN2, PLCL2, PLEKHG3, PLEKHM3, PLEKHO1, PLEKHO2, PLK3, PLK4, PLN, PLRG1, PLXNA1, PLXNC1, PMAIP1, PMEPA1, PML, PNISR, PNN, POC5, POLD3, POLR1A, POLR1F, POLR2K, POLR3D, POLR3E, POLRMT, POU2F1, POU3F3, PPA1, PPARGC1B, PPFIA1, PPFIBP1, PPIG, PPIH, PPIL4, PPM1A, PPM1D, PPM1E, PPM1G, PPP1CC, PPP1R12A, PPP1R13B, PPP1R15B, PPP1R2, PPP1R7, PPP1R9B, PPP2CA, PPP2R2A, PPP2R2D, PPP2R5C, PPP2R5D, PPP3CA, PPP3R1, PPP4R3A, PPRC1, PRC1, PRDM15, PRDM2, PRDM8, PRDX4, PREX1, PRKACB, PRKG2, PRKRIP1, PRP4K, PRPF3, PRPF38B, PRPF39, PRPF40A, PRPF6, PRPS1, PRR14L, PRRC2C, PSIP1, PSMA4, PSMC3, PSMC6, PSMD1, PSMD4, PSME3IP1, PSPC1, PSPH, PSTPIP1, PTEN, PTMA, PTMS, PTP4A1, PTPN1, PTPN12, PTPN2, PUF60, PUM1, PUM3, PURA, PUS1, PUS7, PWP1, PWWP2A, PWWP2B, PXK, PXYLP1, PYM1, QRICH1, QSER1, QTMAN, R3HDM1, R3HDM2, R3HDM4, RAB20, RAB40C, RAB6A, RAB8A, RAB9A, RABEP1, RABGAP1, RABL6, RAD21, RAD50, RAD54L2, RALBP1, RANBP10, RANBP9, RANGAP1, RAP1B, RAP2C, RAPGEF1, RAPH1, RARS1, RASAL3, RASGEF1A, RASGEF1B, RASGRP1, RASSF3, RASSF6, RASSF8, RB1, RBBP6, RBBP8, RBIS, RBM15, RBM15B, RBM17, RBM19, RBM25, RBM26, RBM27, RBM33, RBM34, RBM39, RBM48, RBM5, RBM6, RBM8A, RBMS1, RBMS3, RBMX, RBMX2, RCC1L, RDX, REL, RERE, REST, REV3L, REXO1, REXO4, RFC1, RFXAP, RGS1, RGS3, RGS9, RHOA, RHOB, RIC8B, RIF1, RIMS2, RIN2, RIOK1, RIPK1, RLF, RMDN3, RND3, RNF11, RNF111, RNF113A, RNF146, RNF168, RNF19A, RNF19B, RNF20, RNF213, RNF214, RNF216, RNF220, RNF24, RNF41, RNF6, RNF8, ROCK1, ROCK2, RP9, RPF1, RPL21, RPL22, RPL23A, RPL26L1, RPL5, RPL6, RPL9, RPRD2, RPS19, RPS19BP1, RPS24, RPS26, RPS6, RPS6KA3, RPS6KA6, RPS8, RPUSD4, RRAGD, RRBP1, RREB1, RRP15, RRP1B, RRP7A, RRP8, RRP9, RRS1, RSBN1L, RSF1, RSL1D1, RSL24D1, RSRC1, RSRC2, RTEL1, RTF1, RTN4IP1, RUBCNL, RUNX1, RWDD1, RYBP, SAE1, SAFB, SAFB2, SAMD4A, SAMD9L, SAMSN1, SAP30, SAP30BP, SARNP, SART3, SAV1, SBNO1, SCAF11, SCAF4, SCAF8, SCAP, SCAPER, SCO2, SCRIB, SCRN3, SDC1, SDCCAG8, SDF2, SDF4, SEC62, SEC63, SELENOS, SEM1, SEMA6D, SENP5, SEPTIN10, SEPTIN7, SEPTIN8, SEPTIN9, SERBP1, SERTAD2, SET, SETD1B, SETD2, SETD5, SETDB2, SF3B1, SFI1, SFPQ, SFSWAP, SFXN1, SGMS1, SGMS2, SH2B2, SH3BP2, SH3BP5, SH3GLB1, SH3RF3, SHISA5, SHOC2, SHROOM4, SHTN1, SIK1, SIK3, SIN3A, SINHCAF, SIPA1L1, SIX3, SKI, SKIL, SLA, SLAIN2, SLC19A3, SLC25A20, SLC25A22, SLC25A25, SLC26A11, SLC4A1AP, SLC6A9, SLC7A6, SLK, SLMAP, SLTM, SLU7, SLX4, SMAD1, SMAD3, SMAD5, SMAD6, SMAP1, SMAP2, SMARCA2, SMARCA4, SMARCA5, SMARCB1, SMARCC1, SMC1A, SMC2, SMC3, SMC4, SMC5, SMC6, SMG5, SMG6, SMG7, SMIM11, SMNDC1, SMTN, SNAP23, SNAP29, SNAP47, SNAPC4, SNIP1, SNRNP27, SNRNP35, SNRNP48, SNRPB2, SNRPD2, SNRPE, SNUPN, SNW1, SNX2, SOCS1, SOCS3, SOWAHC, SP2, SPAG9, SPC25, SPCS1, SPDL1, SPECC1, SPEN, SPIRE1, SPOPL, SPOUT1, SPRY1, SPRYD3, SPSB1, SPTLC2, SPTY2D1, SREK1, SREK1IP1, SRF, SRFBP1, SRGAP1, SRP19, SRP54, SRP68, SRP72, SRPK1, SRRM1, SRSF11, SRSF4, SSH2, SSR1, ST13, STAG2, STAMBP, STAR, STC2, STK10, STK24, STK26, STK38L, STK40, STRN, STRN3, STUB1, STX11, STX2, SUB1, SUCLA2, SUDS3, SULF1, SUMO1, SUPT16H, SUPT6H, SUPT7L, SUPV3L1, SURF6, SUZ12, SWAP70, SYAP1, SYDE2, SYNCRIP, SZRD1, TACC3, TADA2B, TAF3, TAF4, TAMALIN, TANGO6, TAOK3, TAPT1, TARS3, TASL, TASOR, TASOR2, TAX1BP1, TBC1D12, TBC1D2, TBC1D22A, TBC1D25, TBC1D31, TBCA, TBCB, TCEA1, TCERG1, TCF12, TCF25, TCF3, TCF7L2, TCOF1, TDRD3, TENM3, TENT4A, TENT4B, TENT5B, TERF1, TERF2, TET2, TET3, TEX10, TEX14, TFAP4, TFEC, TFIP11, TGOLN2, TGS1, THAP4, THAP9, THOC2, THOC5, THSD7A, THUMPD1, THUMPD3, THYN1, TIFA, TIMM44, TJAP1, TLK2, TLN2, TMA16, TMBIM4, TMCC1, TMCO1, TMEM131, TMEM132E, TMEM181, TMEM186, TMEM52, TMF1, TMPO, TMPRSS13, TMSB4Y, TMTC2, TNFAIP3, TNFRSF1B, TNFRSF8, TNIK, TNIP1, TNIP2, TNPO3, TNRC18, TNRC6A, TNRC6C, TOB2, TOGARAM1, TOMM70, TOP1, TOP2B, TOP3B, TP53BP2, TPM1, TPM2, TPM3, TPM4, TPR, TPRN, TRA2B, TRAF3, TRAF5, TRAFD1, TRANK1, TRAPPC12, TRAPPC8, TRIB1, TRIB2, TRIM24, TRIM25, TRIM35, TRIO, TRIP11, TRIP12, TRMT10A, TRMT1L, TRMT6, TRNT1, TRPC6, TRPM7, TSC1, TSC22D1, TSC22D2, TSC22D3, TSEN2, TTBK1, TTC1, TTC3, TTC31, TTC39B, TTF1, TTF2, TUSC2, TUT4, TUT7, TXLNG, TXN, U2SURP, UACA, UBA2, UBE2E1, UBE2H, UBE2K, UBE2L3, UBE2Q1, UBE2W, UBE3C, UBFD1, UBN2, UBQLN1, UBTD2, UBXN2A, UBXN2B, UBXN4, UCK2, UCKL1, UFL1, UMODL1, UPF2, UPF3B, UPRT, UQCR10, URB1, URI1, USF1, USP1, USP16, USP18, USP19, USP20, USP32, USP36, USP37, USP42, USP45, USP47, USP48, USP51, USP7, USP8, UTP14A, UTP15, UTP18, UTP20, UTP23, UTP25, UTP3, UTP6, UTRN, UVSSA, VAC14, VASP, VIRMA, VPS13C, VPS13D, VPS4A, VPS72, VRK2, VTI1A, VWDE, WAC, WAPL, WASF2, WASHC1, WASL, WBP11, WBP4, WDR3, WDR33, WDR4, WDR47, WDR55, WEE1, WFIKKN1, WHAMM, WIPF2, WNK1, WTAP, WWC3, WWTR1, XPC, XPO1, XPOT, YAF2, YBX1, YBX3, YEATS2, YPEL5, YTHDC1, YTHDF2, YTHDF3, YWHAB, YWHAE, YWHAG, YWHAH, YWHAQ, YWHAZ, YY2, ZBED1, ZBTB10, ZBTB18, ZBTB2, ZBTB21, ZBTB24, ZBTB35, ZBTB37, ZBTB41, ZBTB42, ZBTB45, ZBTB46, ZBTB47, ZBTB7A, ZC3H11A, ZC3H13, ZC3H15, ZC3H18, ZC3H4, ZC3H6, ZC3H7B, ZCCHC10, ZCCHC17, ZCCHC2, ZCCHC9, ZCRB1, ZEB1, ZEB2, ZFAND2A, ZFAT, ZFC3H1, ZFP91, ZFR, ZFX, ZFYVE1, ZFYVE9, ZGPAT, ZGRF1, ZMAT2, ZMYM4, ZMYND11, ZMYND8, ZNF148, ZNF276, ZNF280D, ZNF292, ZNF302, ZNF318, ZNF326, ZNF367, ZNF407, ZNF451, ZNF503, ZNF541, ZNF555, ZNF592, ZNF598, ZNF609, ZNF622, ZNF624, ZNF638, ZNF652, ZNF692, ZNF704, ZNF800, ZNF830, ZNFX1, ZPLD1, ZRSR2, ZSWIM6, ZSWIM8, ZUP1
